Gene lists read by software from the paper's tables and supplementary files (Rummagene). Names were converted to human gene symbols, whatever the organism studied; row order is not kept.

Genes (5): ITGAM, MSX2, PIEZO1, PRELID3B, TRIM15
Column: ol-07-04-1021.pdf-0-Gene

Paper: PMC3961240
